Paper: PMC13564446
Source: Rummagene, which extracts columns of genes from supplementary tables. Genes are given as human symbols even where the study used another organism, and not in the table's order.

Column: es6c05759_si_002.xlsx-S12-Table_S11_Functional_redundancy_of_MAGs_divided_by_functional_classes
Genes (6): BAG6, C6orf47, CLIC1, GPANK1, MSH5, PRB3
